Source: Rummagene, which extracts columns of genes from supplementary tables. Genes are given as human symbols even where the study used another organism, and not in the table's order.

Genes (10): ADRA2C COMT DDC DRD2 DRD3 GRIN2B HTR2A OPRK1 OPRM1 TPH2
Column: v1.xml-Table_2-Gene

Paper: PMC5098340
